Paper: PMC4450828
Gene lists read by software from the paper's tables and supplementary files (Rummagene). Names were converted to human gene symbols, whatever the organism studied; row order is not kept.

Column: 12862_2015_371_MOESM5_ESM.xls-Sheet1-Table_S3_Candidate_PSGs_from_the_P_erythrurus_and_R_kukunoris_lineages
Caption: candidate high altitude responsive genes remained on the list for P. erythrurus (Additional file **5**)  Candidate PSGs from the P. erythrurus and R. kukunoris lineages
Genes (83): PGM5, COPB1, GMPPB, YTHDC1, RBM34, MRPL45, JMJD4, NCAPD2, PRP4K, ACP2, MYLIP, RFC1, PI4KA, HEATR3, LIG4, MMS22L, POLR1E, NEK4, C8B, YY1, SCRN3, SLC25A12, NDUFB6, GLE1, NUS1, TFAM, FAM199X, IFT52, IGFALS, TRMT10C, CHST13, APOB, PLGRKT, FMR1, TRA2B, DPYD, OGT, SLC25A4, PPP6C, XRCC4, PRIMPOL, RNF19B, ZNF408, CKAP4, MLST8, CFAP36, DTL, HAUS8, PGM2, GINS4, XRCC3, INTS7, CEP68, EPM2A, SMC5, PRKCSH, VPS28, RANBP9, RIN3, AGTRAP, TRIM37, CHMP7, EAF2, NBN, UBE2Z, ATP2B1, MLF2, NEK7, EPC2, RPL24, CLCN3, RTN4IP1, BYSL, CLYBL, RRN3, CTNNBL1, GPKOW, RTCB, CDK5RAP3, ABRAXAS1, PMPCA, AATF, DSCC1
